Paper: PMC12829940
Gene lists read by software from the paper's tables and supplementary files (Rummagene). Names were converted to human gene symbols, whatever the organism studied; row order is not kept.

Column: pntd.0013928.s001.docx-0-CD56brightCD16lo
Genes (10): AREG, CAPG, COTL1, GZMK, IFI27, IFITM3, IL2RB, IL7R, KLRC1, SELL

Column: pntd.0013928.s001.docx-0-CD56dimCD16hi_c1_CX3CR1
Genes (10): CX3CR1, HBA1, HBA2, IFIT1, IFIT3, ISG15, LAG3, PTGDS, RSAD2, XAF1

Column: pntd.0013928.s001.docx-0-CD56dimCD16hi_c2_KLRB1
Genes (9): CD52, CXCR4, DUSP2, IER2, JUN, JUNB, JUND, KLRB1, NR4A2

Column: pntd.0013928.s001.docx-0-CD56dimCD16hi_c3_PCNA
Genes (10): CLSPN, DUT, HMGB2, MCM5, MCM7, PCLAF, PCNA, STMN1, TUBA1B, TYMS
